Source: Rummagene, which extracts columns of genes from supplementary tables. Genes are given as human symbols even where the study used another organism, and not in the table's order.

Genes (654): ABAT, ABCA1, ABCB1, ABCD1, ABTB1, ACADM, ACP5, ACTG1, ACTR3, ADA2, ADAM28, ADAM8, ADAMTS12, ADAMTS3, ADGRE1, ADGRE3, ADGRE5, ADRM1, AHCYL1, AHCYL2, AHSA1, AIF1, AIM2, AKNA, AKR7A3, AKT3, ALCAM, ALDH1A2, ALDH3A2, ALDH9A1, ALOX15, AMPD2, AMT, ANK1, ANKRD22, ANXA5, APOBEC3A, AQP9, ARHGAP15, ARHGAP25, ARL1, ASB2, ASGR1, ASGR2, ATIC, ATP5F1A, ATP5F1B, ATP5MG, ATP6V1A, ATP6V1B2, AXL, B3GALNT1, B3GALT2, B3GAT1, BACH2, BASP1, BBS12, BCL11B, BCL2, BCL2L1, BCL6, BIRC3, BIRC5, BLK, BRIP1, BST1, BST2, BTN2A2, BTN3A2, BTNL8, C1GALT1C1, C1QB, C1QC, C1orf162, C1orf54, C2CD4A, C2CD4B, C5AR2, C5orf15, CA2, CALD1, CAMTA1, CAPG, CAPZA1, CARD8, CASP5, CBX6, CCDC88A, CCL1, CCL13, CCL14, CCL18, CCL20, CCL21, CCL23, CCL26, CCL3L1, CCL3L3, CCL4, CCL5, CCNA1, CCNB1, CCR2, CCR7, CCR9, CCT6B, CD101, CD109, CD14, CD151, CD180, CD19, CD1D, CD2, CD200, CD207, CD209, CD22, CD27, CD300LB, CD300LF, CD302, CD33, CD36, CD37, CD38, CD3D, CD3E, CD3G, CD4, CD40, CD47, CD48, CD52, CD53, CD59, CD6, CD68, CD69, CD7, CD70, CD72, CD79B, CD83, CD84, CD86, CD8A, CD96, CDA, CDC25C, CDC5L, CDC7, CDH2, CDH3, CDHR1, CDK5, CDK5R1, CEACAM3, CEACAM8, CEBPA, CENPF, CETN3, CFHR3, CFL1, CFP, CHRM3, CHST12, CHST15, CLEC10A, CLEC17A, CLEC1A, CLEC4A, CLEC4C, CLEC5A, CLEC7A, CLEC9A, CLIC2, CLIC3, CLTB, CMA1, CNPY3, CNPY4, CNR1, CNR2, COL23A1, COL4A4, COL5A3, COX7A2L, CPA3, CPM, CR2, CREB1, CREB3L4, CREB5, CRTAM, CRTC2, CRTC3, CRYBB1, CSE1L, CSF1, CSF1R, CSF2, CSF2RA, CSF3R, CSNK2A2, CSRP2, CSTA, CSTB, CTBS, CTPS1, CTSD, CTSG, CTSS, CTSZ, CXCL1, CXCR1, CXCR2, CXCR4, CXCR6, CYBB, CYP27A1, CYP27B1, CYRIA, CYTH1, DAB1, DAB2, DACH1, DAPK1, DAPK2, DAXX, DAZAP2, DBNL, DCAF12, DDX17, DDX55, DEPDC5, DGKH, DHFR, DLC1, DLEU7, DLL4, DNAJC12, DOC2B, DPP4, DPYD, DRC2, DUSP14, DUSP2, DUSP6, DYNLL1, DYRK2, EGR3, EIF1, EIF3M, EIF4A1, ELMOD3, EMP1, EMP3, ENC1, ENG, ENTPD5, ERBB3, ESCO2, ETS1, EVI5, EXO1, EXOC6, F11R, F12, FABP1, FABP5, FADD, FASLG, FBXO30, FCAR, FCGR1A, FCGR2A, FCGR2B, FCGR2C, FCGR3A, FCN1, FCRL1, FCRL2, FCRL3, FCRL5, FCRLA, FERMT3, FES, FFAR2, FGF18, FGF2, FN1, FOSB, FOSL1, FOXP3, FPR1, FPR2, FRAT2, FRMD4A, FST, FSTL1, FTL, FUCA1, FURIN, FUT4, FUT5, FZD2, FZR1, GAB3, GABARAP, GAGE2A, GASK1B, GATA2, GATA3, GATM, GBP3, GEMIN6, GFPT2, GIPR, GLS2, GMPR, GNAI1, GNG7, GNLY, GPR137B, GPR18, GPR183, GPR25, GPR27, GPR65, GPRC5C, GPSM3, GPT2, GPX1, GRB2, GREM2, GRIN1, GSTA4, GZMA, GZMH, GZMK, HAL, HAVCR1, HDAC9, HDC, HELLS, HEY1, HIGD1A, HIVEP2, HK3, HLA-DOB, HLA-DQA1, HLA-DQA2, HLA-E, HNMT, HOXA1, HRH1, HS2ST1, HS3ST1, HSD11B1, HSPA4, HSPA6, HSPB6, HTR2B, HUNK, HVCN1, IARS1, ICAM2, ICAM3, IDH3A, IFT80, IGF1, IGF2, IGFBP5, IGSF6, IKZF1, IL10RB, IL12A, IL17A, IL17C, IL17F, IL17RA, IL17RC, IL17RE, IL18BP, IL21R, IL23A, IL26, IL2RB, IL32, IL3RA, IL4R, IL5RA, ILDR1, INKA2, INPP5F, IRAG2, IRF1, ISM2, ITGA2B, ITGA4, ITGA9, ITGAL, ITGAM, ITGB4, ITIH2, ITK, IVNS1ABP, KANK2, KDM4C, KIF11, KIR2DL1, KIR2DL2, KIR2DL3, KIR2DS1, KIR2DS2, KIR2DS4, KIR2DS5, KIR3DL1, KIR3DL2, KIRREL3, KLHL21, KLHL7, KLRC1, KLRF1, KLRG1, KNTC1, KRT23, KRT80, KRT86, L1CAM, LAIR2, LAMC1, LAMP2, LAMP3, LCK, LCORL, LDB3, LGALS1, LGMN, LILRA5, LILRB5, LIPA, LMNB1, LONRF3, LRP1, LRRC32, LRRC42, LST1, LTC4S, MAGED1, MAK, MAN1B1, MAPK7, MARCKSL1, MARCO, MBP, MC5R, MDH1, METRNL, METTL21A, MFAP3L, MGAM, MICA, MICAL3, MICB, MINPP1, MLST8, MMD, MMP12, MMP15, MMP25, MNDA, MOCOS, MPL, MPZL1, MRC1, MS4A1, MS4A2, MS4A6A, MSRB1, MYL6B, NAA16, NCAM1, NCF1, NCR1, NCR2, NFATC2IP, NIBAN3, NKG7, NME8, NOS2, NOTCH3, NPL, NR4A3, NRP1, NRP2, NUCB2, NUF2, OFD1, OGT, OSBPL1A, P2RX5, P2RY10, P2RY14, PARVG, PDCD1, PDCD1LG2, PDCD6, PDE4B, PDE6C, PDIA4, PDPN, PELO, PHLDA1, PHRF1, PIK3IP1, PILRA, PKD2L2, PLA2G4A, PLAU, PLEK, PNOC, PNPLA6, PORCN, PQBP1, PRC1, PRDX1, PROK2, PRSS23, PSAP, PSAT1, PSMC4, PTGDR2, PTGER2, PTGES2, PTGIR, PTGS2, PTRH2, RAB1A, RAB27B, RAB38, RAE1, RAET1E, RALB, RBMS3, RCSD1, RDX, RETNLB, RETREG1, RGS1, RGS16, RHOA, RNASE2, RNASE3, RNF125, RNF141, RPL37A, RPS24, RPS7, RPS9, RRAGD, RRP12, RTKN2, RUBCN, RYR1, S100A12, S100A4, S100A8, S100A9, SAMSN1, SAV1, SDCBP, SEC14L1, SELE, SELL, SELP, SERTAD2, SH2D6, SH3KBP1, SIGLEC10, SIGLEC5, SIGLEC7, SIGLEC8, SIGLEC9, SIRPA, SIT1, SKAP1, SLA, SLAMF9, SLC15A3, SLC18A2, SLC25A37, SLC35B3, SLC6A4, SLC7A7, SMCO4, SNURF, SP100, SPCS3, SPIB, SPP1, SRA1, ST3GAL6, ST8SIA4, STAB1, STAC, STAP1, STEAP4, SYNM, TACSTD2, TAGAP, TBX21, TCL1A, TEX264, THBD, THUMPD2, TIGIT, TIMM13, TLR8, TMBIM6, TMED2, TMPRSS3, TNFAIP2, TNFRSF10C, TNFRSF17, TNFRSF1A, TNFRSF6B, TNFSF14, TNIP2, TOGARAM2, TRAF1, TRAF3IP2, TRAT1, TREM1, TREM2, TREML1, TREML4, TSLP, TXNIP, TYRO3, UBASH3A, UBD, UPK3A, UPP1, VCAM1, VNN1, VNN2, WNT5B, XPO6, YBX2, ZAP70, ZCCHC2, ZEB2
Column: Table_1.xlsx-Supplementary_Table2-gene_name
Caption: patterns, we compared the enrichment scores of RA-related pathways and immune cell infiltration ( **Supplementary Tables 2, 3**)  Click here for additional data file

Genes (2071): A2M, ABCA1, ABCC1, ABCC2, ABCC9, ABCD1, ABCD2, ABCE1, ABCF1, ABCF3, ABHD12, ABL1, ABR, ACE2, ACER3, ACKR1, ACKR2, ACOD1, ACP5, ACTA2, ACVR1, ACVR1B, ACVR1C, ACVR2A, ACVR2B, ADA, ADAM17, ADAM8, ADAM9, ADAMTS12, ADAMTS13, ADAMTS5, ADAMTS9, ADAR, ADARB1, ADCY1, ADCY2, ADCY3, ADCY4, ADCY5, ADCY6, ADCY7, ADCY8, ADCY9, ADCYAP1, ADGRB1, ADGRE2, ADGRE5, ADH5, ADH7, ADIPOQ, ADM, ADORA1, ADORA2A, ADORA2B, ADORA3, AFAP1L2, AGBL4, AGBL5, AGER, AGT, AGTR1, AGTR2, AHCY, AHSG, AICDA, AIF1, AIM2, AIMP1, AKAP12, AKAP8, AKIRIN2, AKNA, AKT1, AKT1S1, AKT2, AKT3, ALAD, ALOX15, ALOX5, ALPL, AMH, AMHR2, ANAPC5, ANG, ANKRD1, ANKRD17, ANO6, ANTXR1, ANTXR2, ANXA1, ANXA3, AOAH, AOC3, AOX1, AP1S1, AP3B1, APC, APC2, APCS, APOA1, APOA2, APOB, APOBEC1, APOBEC3A, APOBEC3B, APOBEC3C, APOBEC3D, APOBEC3F, APOBEC3G, APOBEC3H, APOD, APOE, APOL2, APOL3, APP, APPL1, APPL2, ARAF, AREL1, ARF1, ARG1, ARG2, ARRB1, ARRB2, ASH1L, ASS1, ATF2, ATF4, ATF6B, ATG12, ATG16L1, ATG5, ATG7, ATM, ATP2A2, ATP4B, ATP6V1A, ATP6V1B1, ATP6V1B2, ATP6V1C1, ATP6V1C2, ATP6V1D, ATP6V1E1, ATP6V1E2, ATP6V1F, ATP6V1G1, ATP6V1G2, ATP6V1G3, ATP6V1H, ATRN, AUP1, AXIN1, AXIN2, AXL, AZU1, B2M, B4GALT1, BACE2, BAD, BAG4, BAIAP2, BAIAP2L1, BAMBI, BANF1, BANK1, BAP1, BATF3, BCAR1, BCL10, BCL2, BCL2L1, BCL3, BCL6, BCL6B, BCR, BDKRB1, BDKRB2, BECN1, BID, BIRC2, BIRC3, BLNK, BMP2, BMP4, BMP5, BMP6, BMP7, BMP8A, BMP8B, BMPR1A, BMPR1B, BMPR2, BNIP3, BNIP3L, BPI, BPIFA1, BPIFA2, BRAF, BRCC3, BRD4, BST1, BST2, BTBD17, BTK, BTRC, C1QA, C1QB, C1QBP, C1QC, C1QTNF12, C1QTNF3, C1QTNF4, C1R, C1RL, C1S, C2, C2CD4A, C2CD4B, C3, C3AR1, C4A, C4B, C4BPA, C4BPB, C5, C5AR1, C5AR2, C6, C7, C8A, C8B, C8G, C9, CA3, CA5B, CAB39, CAB39L, CACTIN, CACYBP, CALCA, CALCRL, CAMK1D, CAMK2A, CAMK2B, CAMK2D, CAMK2G, CAMK4, CAMP, CAPN2, CARD16, CARD18, CARD6, CARD8, CARD9, CASP1, CASP10, CASP12, CASP3, CASP4, CASP5, CASP7, CASP8, CASP9, CASR, CASTOR1, CASTOR2, CAV1, CBL, CBY1, CCDC186, CCDC80, CCL1, CCL11, CCL13, CCL14, CCL15, CCL16, CCL17, CCL18, CCL19, CCL2, CCL20, CCL21, CCL22, CCL23, CCL24, CCL25, CCL26, CCL27, CCL28, CCL3, CCL3L1, CCL3L3, CCL4, CCL4L1, CCL4L2, CCL5, CCL7, CCL8, CCN3, CCN4, CCND1, CCND2, CCND3, CCR1, CCR10, CCR2, CCR3, CCR4, CCR5, CCR6, CCR7, CCR8, CCR9, CCRL2, CCT5, CD14, CD160, CD163, CD180, CD19, CD1D, CD200, CD200R1, CD200R1L, CD207, CD24, CD244, CD247, CD274, CD28, CD36, CD4, CD40, CD40LG, CD44, CD46, CD47, CD48, CD55, CD59, CD5L, CD6, CD68, CD79B, CD80, CD81, CD86, CD96, CDC42, CDC73, CDH5, CDK19, CDK4, CDK6, CDKN1A, CDKN2B, CDO1, CEACAM20, CEBPA, CEBPB, CEBPE, CELA1, CEP192, CER1, CERS6, CFB, CFD, CFH, CFHR1, CFHR2, CFHR4, CFHR5, CFI, CFL1, CFLAR, CFP, CGAS, CHD7, CHD8, CHGA, CHI3L1, CHIA, CHID1, CHIT1, CHMP5, CHRD, CHRM2, CHST1, CHST2, CHST4, CHUK, CIITA, CISH, CITED1, CLDN1, CLEC4D, CLEC4E, CLEC7A, CLIP1, CLOCK, CLPB, CLPS, CLU, CMA1, CMKLR1, CMPK2, CNOT7, CNP, CNR1, CNR2, CNTF, CNTFR, COCH, COLEC10, COLEC11, COLEC12, COMT, COXFA4L3, CPB2, CPN1, CPN2, CPS1, CR1, CR1L, CR2, CRCP, CREB1, CREB3, CREB3L1, CREB3L2, CREB3L3, CREB3L4, CREB5, CREBBP, CREBZF, CRH, CRHBP, CRK, CRKL, CRLF2, CRP, CSF1, CSF1R, CSF2, CSF2RA, CSF2RB, CSF3, CSF3R, CSH1, CSH2, CSNK1A1, CSNK1A1L, CSNK1E, CSNK2A1, CSNK2A2, CSNK2A3, CSNK2B, CSRP3, CST11, CST7, CTBP1, CTBP2, CTF1, CTNNB1, CTNNBIP1, CTNND2, CTR9, CTSB, CTSC, CTSG, CUBN, CUEDC2, CUL1, CX3CL1, CX3CR1, CXCL1, CXCL10, CXCL11, CXCL12, CXCL13, CXCL14, CXCL16, CXCL17, CXCL2, CXCL3, CXCL5, CXCL6, CXCL8, CXCL9, CXCR1, CXCR2, CXCR3, CXCR4, CXCR5, CXCR6, CXXC4, CYBA, CYBB, CYLD, CYP19A1, CYP1A1, CYP1A2, CYP26B1, CYP27B1, CYP2E1, CYP4F11, CYRIB, CYSLTR1, DAAM1, DAAM2, DAB2IP, DAGLA, DAGLB, DCD, DCLK1, DCN, DDIT4, DDT, DDX1, DDX17, DDX21, DDX3X, DDX41, DDX60, DEFA1, DEFA1B, DEFA3, DEFA4, DEFA5, DEFA6, DEFB1, DEFB103A, DEFB103B, DEFB104A, DEFB104B, DEFB105A, DEFB105B, DEFB106A, DEFB106B, DEFB108B, DEFB110, DEFB112, DEFB113, DEFB114, DEFB115, DEFB116, DEFB118, DEFB119, DEFB121, DEFB123, DEFB124, DEFB125, DEFB126, DEFB127, DEFB128, DEFB129, DEFB130A, DEFB130B, DEFB131A, DEFB131B, DEFB132, DEFB134, DEFB135, DEFB136, DEFB4A, DEFB4B, DEPDC5, DEPTOR, DGKB, DHX33, DHX36, DHX58, DHX9, DKK1, DKK2, DKK4, DMBT1, DNAJC3, DNASE1, DNASE1L3, DNM1L, DOCK2, DPEP1, DROSHA, DTX3L, DUOX2, DUOXA1, DUOXA2, DUSP10, DVL1, DVL2, DVL3, E2F4, E2F5, ECM1, EDN1, EDNRB, EEF1G, EGF, EGFR, EGR1, EIF2AK1, EIF2AK2, EIF2AK4, EIF4B, EIF4E, EIF4E1B, EIF4E2, EIF4EBP1, ELANE, ELAVL1, ELF3, ELMO1, ELMOD2, ENO1, ENPP3, EP300, EPHA2, EPO, EPOR, EPPIN, EPX, ERAP1, ERBIN, ESR1, ETS1, EXOC1, EXOSC4, EXOSC5, F11R, F12, F2, F2R, F2RL1, F3, F8, FABP4, FADD, FAM111A, FAM20A, FANCA, FANCD2, FAS, FASLG, FBN1, FBXW11, FCER1G, FCGR1A, FCGR2B, FCGR3A, FCGR3B, FCN1, FCN2, FCN3, FEM1A, FER, FER1L6, FFAR2, FFAR3, FFAR4, FGA, FGB, FGF10, FGFR2, FGL2, FGR, FHL1, FKBP5, FLCN, FLNA, FMO1, FMOD, FMR1, FN1, FNDC4, FNIP1, FNIP2, FOLR2, FOS, FOSB, FOSL1, FOXF1, FOXO3, FOXP1, FOXP3, FPR1, FPR2, FPR3, FRAT1, FRAT2, FST, FUCA2, FUT7, FYN, FZD1, FZD10, FZD2, FZD3, FZD4, FZD5, FZD6, FZD7, FZD8, FZD9, G3BP1, GABARAP, GABARAPL1, GABARAPL2, GAL, GALP, GATA3, GBA1, GBF1, GBP1, GBP2, GBP3, GBP4, GBP5, GBP6, GBP7, GCH1, GDF5, GDF6, GDF7, GFAP, GFI1, GGT1, GGT5, GGT7, GH1, GH2, GHR, GHRL, GHSR, GJA1, GJB2, GJB6, GKN2, GNAI1, GNAI2, GNAI3, GNAQ, GNB1, GNB2, GNB3, GNB4, GNB5, GNG10, GNG11, GNG12, GNG13, GNG2, GNG3, GNG4, GNG5, GNG7, GNG8, GNGT1, GNGT2, GNLY, GNRH1, GPAM, GPATCH3, GPC3, GPC4, GPER1, GPM6A, GPR15LG, GPR17, GPR31, GPR32, GPR33, GPR4, GPR68, GPRC5B, GPRC6A, GPS2, GPSM3, GPX1, GPX4, GRB10, GRB2, GREM1, GREM2, GRK1, GRK2, GRK3, GRK4, GRK5, GRK6, GRK7, GRN, GSDMA, GSDMB, GSDMC, GSDMD, GSDME, GSK3A, GSK3B, GSTP1, GTF2F1, GZMA, GZMB, H2BC1, H2BC10, H2BC11, H2BC12, H2BC12L, H2BC21, H2BC4, H2BC6, H2BC7, H2BC8, HAMP, HAVCR2, HCK, HCST, HDAC2, HDAC4, HDAC5, HDAC9, HERC5, HERC6, HFE, HGF, HIF1A, HJV, HK1, HLA-A, HLA-B, HLA-C, HLA-DPA1, HLA-DPB1, HLA-DQA1, HLA-DQA2, HLA-DQB1, HLA-DQB2, HLA-DRA, HLA-DRB1, HLA-DRB3, HLA-DRB4, HLA-DRB5, HLA-E, HLA-F, HLA-G, HMCN1, HMGA1, HMGA2, HMGB1, HMGB2, HMOX1, HNRNPA0, HNRNPUL1, HP, HPGD, HPR, HRAS, HRH1, HRH4, HSF1, HSP90AA1, HSP90AB1, HSP90B1, HSPB1, HSPD1, HSPG2, HTN1, HTN3, HTRA1, HYAL1, HYAL2, HYAL3, ICAM1, ICAM2, ID1, ID2, ID3, ID4, IDO1, IFI16, IFI27, IFI30, IFI35, IFI44, IFI44L, IFI6, IFIH1, IFIT1, IFIT1B, IFIT2, IFIT3, IFIT5, IFITM1, IFITM2, IFITM3, IFNA1, IFNA10, IFNA13, IFNA14, IFNA16, IFNA17, IFNA2, IFNA21, IFNA4, IFNA5, IFNA6, IFNA7, IFNA8, IFNAR1, IFNAR2, IFNB1, IFNE, IFNG, IFNGR1, IFNGR2, IFNK, IFNL1, IFNL2, IFNL3, IFNL4, IFNLR1, IFNW1, IFT54, IGF1, IGF1R, IGFBP4, IGLL1, IGLL5, IKBKB, IKBKE, IKBKG, IKZF3, IL10, IL10RA, IL10RB, IL11, IL11RA, IL12A, IL12B, IL12RB1, IL12RB2, IL13, IL13RA1, IL13RA2, IL15, IL15RA, IL16, IL17A, IL17B, IL17C, IL17D, IL17F, IL17RA, IL17RB, IL17RC, IL17RE, IL18, IL18R1, IL18RAP, IL19, IL1A, IL1B, IL1R1, IL1R2, IL1RAP, IL1RN, IL2, IL20, IL20RA, IL20RB, IL21, IL21R, IL22, IL22RA1, IL22RA2, IL23A, IL23R, IL24, IL25, IL27, IL27RA, IL2RA, IL2RB, IL2RG, IL3, IL31RA, IL33, IL33R, IL34, IL36A, IL36B, IL36G, IL36R, IL36RN, IL37, IL38, IL3RA, IL4, IL4R, IL5, IL5RA, IL6, IL6R, IL6ST, IL7, IL7R, IL9, IL9R, ILF3, ILRUN, INAVA, INHBA, INHBB, INHBC, INHBE, INS, INSR, INVS, IP6K2, IRAK1, IRAK2, IRAK3, IRAK4, IRF1, IRF2, IRF3, IRF4, IRF5, IRF6, IRF7, IRF8, IRF9, IRGM, IRS1, ISG15, ISG20, ISL1, ITCH, ITGA2, ITGAL, ITGAM, ITGB2, ITGB6, ITIH4, ITK, ITPR1, ITPR2, ITPR3, IVNS1ABP, JAG1, JAK1, JAK2, JAK3, JAM3, JCHAIN, JUN, JUNB, JUND, KARS1, KDM6B, KDR, KIR2DL1, KIR2DL2, KIR2DL3, KIR2DL5A, KIR2DS1, KIR2DS2, KIR2DS3, KIR2DS4, KIR2DS5, KIR3DL1, KIR3DL2, KIR3DL3, KIT, KLF4, KLHL6, KLK3, KLK5, KLK7, KLKB1, KLRC1, KLRC2, KLRC3, KLRD1, KLRG1, KLRK1, KMO, KNG1, KPNA6, KRAS, KRT1, KRT16, KRT6A, LACC1, LACRT, LALBA, LAMTOR1, LAMTOR2, LAMTOR3, LAMTOR4, LAMTOR5, LAT, LBP, LCE3A, LCE3B, LCE3C, LCK, LCN2, LCP2, LDLR, LDOC1, LEAP2, LEF1, LEFTY1, LEFTY2, LEP, LEPR, LGALS8, LGALS9, LGR4, LGR5, LGR6, LIAS, LIF, LIFR, LILRA2, LILRA5, LILRB1, LILRB2, LIPA, LITAF, LOC102724197, LOXL1, LOXL3, LPCAT3, LPIN1, LPIN2, LPIN3, LPL, LPO, LRAT, LRFN5, LRG1, LRP1, LRP5, LRP6, LRRC19, LRRK2, LSM14A, LSM5, LTA, LTB4R, LTB4R2, LTBP1, LTF, LXN, LY6G6C, LY75, LY86, LY96, LYG1, LYG2, LYN, LYPD8, LYST, LYZ, LYZL6, MACIR, MACROD2, MALT1, MAOB, MAP2K1, MAP2K2, MAP2K3, MAP2K4, MAP2K6, MAP2K7, MAP3K14, MAP3K5, MAP3K7, MAP3K8, MAPK1, MAPK10, MAPK11, MAPK12, MAPK13, MAPK14, MAPK15, MAPK3, MAPK4, MAPK6, MAPK7, MAPK8, MAPK9, MAPKAP1, MAPKAPK2, MAPKAPK3, MAPKBP1, MAPT, MASP1, MASP2, MAVS, MBL2, MCL1, MCPH1, MCU, MDK, MEF2C, MEFV, MEP1B, METRNL, MFAP4, MFHAS1, MFN1, MFN2, MGLL, MGST1, MGST2, MICA, MICB, MID1, MIF, MIOS, MLH1, MLKL, MLST8, MMP1, MMP12, MMP13, MMP14, MMP25, MMP26, MMP3, MMP7, MMP8, MMP9, MOV10, MPEG1, MPL, MPO, MR1, MRC1, MRGPRX1, MS4A1, MS4A2, MSMP, MST1R, MT1M, MT2A, MTDH, MTOR, MUC5AC, MUC5B, MUL1, MVK, MX1, MX2, MYC, MYD88, MYLK3, NAALADL2, NAIP, NAMPT, NAPEPLD, NBL1, NCAM1, NCBP3, NCF1, NCR1, NCR2, NCR3, NDFIP1, NDST1, NEK7, NEO1, NEXN, NFAM1, NFATC1, NFATC2, NFATC3, NFATC4, NFE2L1, NFE2L2, NFIB, NFKB1, NFKB2, NFKBIA, NFKBIB, NFKBID, NFKBIL1, NFKBIZ, NFRKB, NFX1, NKD1, NKD2, NLK, NLRC3, NLRC4, NLRC5, NLRP1, NLRP10, NLRP12, NLRP2, NLRP3, NLRP4, NLRP6, NLRP7, NLRP9, NLRX1, NMI, NOCT, NOD1, NOD2, NODAL, NOG, NOP53, NOS1, NOS2, NOS3, NOTCH1, NOTCH2, NOTUM, NOX1, NOX4, NPC2, NPFF, NPLOC4, NPPA, NPRL2, NPRL3, NPY5R, NR1D1, NR1D2, NR1H3, NR1H4, NRAS, NRROS, NT5C3A, NT5E, NUGGC, NUPR1, OAS1, OAS2, OAS3, OASL, OCIAD2, ODAM, ODC1, OGG1, OLR1, OPRK1, OPRM1, OPTN, ORM1, ORM2, OSM, OSMR, OTUD5, OTULIN, P2RX1, P2RX7, PABPN1, PAF1, PAK1, PALM3, PANX1, PARD3, PARK7, PARP4, PARP9, PBK, PCBP2, PCK1, PDCD1LG2, PDCD4, PDE12, PDE2A, PDE4B, PDE4D, PDGFA, PDGFB, PDGFRA, PDGFRB, PDPK1, PELI1, PENK, PER1, PF4, PF4V1, PGAM5, PGC, PGLYRP1, PGLYRP2, PGLYRP3, PGLYRP4, PHB1, PHB2, PI3, PIAS1, PIAS2, PIAS3, PIAS4, PIK3AP1, PIK3CA, PIK3CB, PIK3CD, PIK3CG, PIK3R1, PIK3R2, PIK3R3, PIK3R5, PIK3R6, PIM1, PIM2, PITX2, PJA2, PKN1, PKN2, PLA2G10, PLA2G1B, PLA2G2A, PLA2G2D, PLA2G2E, PLA2G3, PLA2G4A, PLA2G4B, PLA2G4C, PLA2G4D, PLA2G4E, PLA2G4F, PLA2G6, PLA2G7, PLAA, PLAAT3, PLAC8, PLCB1, PLCB2, PLCB3, PLCB4, PLCG1, PLCG2, PLD3, PLD4, PLGRKT, PLP1, PLSCR1, PLSCR3, PLSCR4, PMAIP1, PML, PNLIPRP2, PNMA1, POLB, POLR3A, POLR3B, POLR3C, POLR3D, POLR3E, POLR3F, POLR3G, POLR3H, POLR3K, PORCN, POU2AF1, POU2F2, PPARA, PPARD, PPARG, PPARGC1A, PPBP, PPM1B, PPM1D, PPP1R11, PPP2CA, PPP2CB, PPP2R1A, PPP2R1B, PPP3CA, PPP3CB, PPP3CC, PPP3R1, PPP3R2, PQBP1, PRB3, PRCP, PRDX2, PRDX3, PRDX5, PREX1, PRF1, PRG2, PRICKLE1, PRICKLE2, PRICKLE3, PRICKLE4, PRKAA1, PRKAA2, PRKACA, PRKACB, PRKACG, PRKCA, PRKCB, PRKCD, PRKCE, PRKCG, PRKCQ, PRKCZ, PRKD1, PRKRA, PRL, PRLR, PROC, PROK2, PROS1, PRPF8, PRR5, PSEN1, PSMA1, PSMA2, PSMA6, PSMB4, PSMB8, PSTPIP1, PTAFR, PTEN, PTGDR, PTGER1, PTGER2, PTGER3, PTGER4, PTGES, PTGFR, PTGIR, PTGIS, PTGS1, PTGS2, PTK2, PTK2B, PTN, PTPN1, PTPN11, PTPN2, PTPN22, PTPN6, PTPRC, PTX3, PUM1, PUM2, PXK, PXN, PYCARD, PYDC1, PYDC2, PYDC5, PYGL, RAB14, RAB1A, RAB29, RAC1, RAC2, RAC3, RAET1E, RAET1G, RAET1L, RAF1, RAG2, RAP1A, RAP1B, RARA, RARRES2, RASGRP1, RASGRP2, RB1, RBCK1, RBL1, RBPJ, RBX1, REG3A, REG3G, REG4, REL, RELA, RELB, REN, RGCC, RGMA, RGMB, RGS1, RHBDD3, RHEB, RHOA, RICTOR, RIGI, RIOK3, RIPK1, RIPK2, RIPK3, RNASE2, RNASE3, RNASE6, RNASE7, RNASE8, RNASEL, RNF125, RNF135, RNF152, RNF216, RNF26, RNF31, RNF43, RNF5, ROCK1, ROCK2, ROMO1, ROR1, ROR2, RORA, RPL30, RPL39, RPS15A, RPS19, RPS6, RPS6KA1, RPS6KA2, RPS6KA3, RPS6KA4, RPS6KA5, RPS6KA6, RPS6KB1, RPS6KB2, RPTOR, RRAGA, RRAGB, RRAGC, RRAGD, RRP1B, RSAD2, RSPO1, RSPO2, RSPO3, RSPO4, RTP4, RUVBL1, RYK, S100A12, S100A14, S100A7, S100A7A, S100A8, S100A9, S1PR3, SAA1, SAA2, SAA4, SAMHD1, SASH1, SBNO2, SCARB1, SCG2, SCGB1A1, SCIMP, SCN7A, SCN9A, SCUBE1, SCYL1, SCYL3, SDC1, SEC13, SEC14L1, SEH1L, SELE, SELENOK, SELENOS, SELP, SEMA7A, SEMG1, SEMG2, SENP2, SERINC3, SERINC5, SERPINA1, SERPINA3, SERPINB9, SERPINC1, SERPINE1, SERPINF1, SERPINF2, SERPING1, SESN2, SETD2, SETD6, SFRP1, SFRP2, SFRP4, SFRP5, SFTPD, SGK1, SGMS1, SH2D1A, SH2D1B, SH2D2A, SH3BP2, SHARPIN, SHC1, SHC2, SHC3, SHC4, SHFL, SHPK, SIAH1, SIGIRR, SIGLEC1, SIGLEC10, SIGLEC16, SIN3A, SIRPA, SIRT2, SKP1, SKP2, SLAMF8, SLC10A2, SLC11A1, SLC17A5, SLC22A5, SLC38A9, SLC3A2, SLC7A2, SLC7A5, SLFN11, SLFN13, SLPI, SMAD1, SMAD2, SMAD3, SMAD4, SMAD5, SMAD6, SMAD7, SMAD9, SMO, SMPDL3B, SMURF1, SMURF2, SNAP23, SNCA, SNX3, SNX4, SOCS1, SOCS2, SOCS3, SOCS4, SOCS5, SOCS6, SOCS7, SOD1, SOS1, SOS2, SOST, SOX17, SP1, SP100, SPAG11A, SPAG11B, SPARC, SPATA2, SPHK1, SPHK2, SPI1, SPINK5, SPN, SPON2, SPP1, SRC, SRR, SRSF1, SSC5D, ST13, ST18, STAB1, STAB2, STAM, STAM2, STAP1, STAR, STARD7, STAT1, STAT2, STAT3, STAT4, STAT5A, STAT5B, STAT6, STATH, STING1, STK11, STK39, STMN1, STOX2, STRADA, STRADB, SUCNR1, SUGT1, SUMO1, SUSD4, SYK, SYT11, TAB1, TAB2, TAB3, TAC1, TAC4, TACR1, TAFA3, TANK, TARBP2, TBC1D23, TBC1D7, TBK1, TBL1X, TBL1XR1, TBL1Y, TBX21, TBXA2R, TCF7, TCF7L1, TCF7L2, TCIRG1, TEK, TELO2, TENT5A, TF, TFDP1, TFPI, TFR2, TGFB1, TGFB2, TGFB3, TGFBR1, TGFBR2, TGIF1, TGIF2, TGM2, TH, THBD, THBS1, THEMIS2, THPO, THRSP, THSD4, TIAM1, TICAM1, TICAM2, TIMP1, TIMP4, TIPE2, TIRAP, TKFC, TLE1, TLE2, TLE3, TLE4, TLE6, TLE7, TLR1, TLR10, TLR2, TLR3, TLR4, TLR5, TLR6, TLR7, TLR8, TLR9, TMEM229B, TMEM255A, TMF1, TMIGD3, TMSB4X, TNF, TNFAIP3, TNFAIP6, TNFRSF10A, TNFRSF10B, TNFRSF11A, TNFRSF14, TNFRSF1A, TNFRSF1B, TNFRSF4, TNFSF10, TNFSF11, TNFSF4, TNFSF8, TNIP1, TNIP2, TNIP3, TOLLIP, TP53, TP53BP1, TPST1, TPT1, TRADD, TRAF1, TRAF2, TRAF3, TRAF3IP2, TRAF4, TRAF5, TRAF6, TRDN, TREM1, TREM2, TREX1, TRIB1, TRIL, TRIM10, TRIM11, TRIM14, TRIM15, TRIM17, TRIM2, TRIM21, TRIM22, TRIM25, TRIM26, TRIM29, TRIM3, TRIM31, TRIM34, TRIM35, TRIM38, TRIM41, TRIM44, TRIM45, TRIM46, TRIM48, TRIM5, TRIM52, TRIM56, TRIM6, TRIM62, TRIM68, TRIM8, TRIP6, TRPM2, TRPM7, TRPV1, TRPV2, TRPV4, TSC1, TSC2, TSLP, TSPAN2, TSPAN32, TSPAN6, TSPO, TTBK1, TTC4, TTI1, TUSC2, TXN, TXN2, TXNIP, TYK2, TYRO3, TYROBP, UCN, UFD1, UFL1, ULBP1, ULBP2, ULBP3, ULK1, ULK2, UNC13B, UNC13D, UNC93B1, UPF1, UPK1B, URI1, USP15, USP17L2, USP18, USP25, VAMP7, VAMP8, VANGL1, VANGL2, VAV1, VAV2, VAV3, VCAM1, VDAC1, VDAC2, VDAC3, VEGFA, VEGFC, VEGFD, VGF, VIL1, VIM, VNN1, VPS35, VSIG4, VTN, VWCE, WAS, WASL, WDR24, WDR35, WDR59, WDR83, WFDC1, WFDC10A, WFDC10B, WFDC11, WFDC12, WFDC13, WFDC2, WFDC3, WFDC5, WFDC9, WIF1, WNT1, WNT10A, WNT10B, WNT11, WNT16, WNT2, WNT2B, WNT3, WNT3A, WNT4, WNT5A, WNT5B, WNT6, WNT7A, WNT7B, WNT8A, WNT8B, WNT9A, WNT9B, XAF1, XBP1, XCL1, XCL2, XCR1, XIAP, XPR1, YAP1, YJU2B, YWHAE, ZAP70, ZBP1, ZC3H12A, ZC3HAV1, ZCCHC3, ZDHHC1, ZDHHC11, ZFP36, ZFYVE16, ZFYVE9, ZG16, ZMPSTE24, ZMYND11, ZNF175, ZNF580, ZNRF3, ZP3, ZYX
Column: Table_1.xlsx-Supplementary_Table3-gene_name
Caption: patterns, we compared the enrichment scores of RA-related pathways and immune cell infiltration ( **Supplementary Tables 2, 3**)  Click here for additional data file

Paper: PMC9427021
